Paper: PMC10643547 (part 1 of 2)
Source: Rummagene, which extracts columns of genes from supplementary tables. Genes are given as human symbols even where the study used another organism, and not in the table's order.

Column: DataSheet_3.xlsx-Sheet_1-Unnamed_0
Caption: Click here for additional data file
Genes (1937): EEF1D, HASPIN, ELAPOR2, SPRTN, BCL2L12, USP5, BLTP1, SYDE2, RPA2, KLRC1, DDX60, PDHB, HSD17B10, RPAIN, PRKCB, RRM2, EAPP, TCF7, TMEM80, GIMAP6, SSB, GZMA, ECH1, NR5A2, RABIF, QPRT, PSME4, LDLRAD4, BAX, CRYZ, RAD51, SLC35A4, PDZD4, TTC36, S100PBP, RBM3, LTV1, GNAI1, GSTO1, E2F8, ZNF292, ST8SIA1, GET1, HSPA1A, DHRSX, EHD1, ANKEF1, UBE2L6, TRAPPC3, CTLA4, RAP2B, HM13, OGDH, MKI67, WDR54, CTTNBP2NL, STYXL1, PRKN, ECI2, LPCAT3, ACOT7, NUP54, ARL3, TOX2, COPE, SLC4A2, BCAT2, EEF1A1, SYNGR2, COPS7A, DUSP3, TIGIT, IRF7, KRCC1, EML4, TNRC6A, RND3, TUBA1C, NUTF2, DNMBP, TLE4, SLC71A1, MYBL1, CDC37L1, CDK1, PYGM, IQGAP3, NME8, KLF8, STAT4, PHF1, AIM2, GRK6, PREPL, EHHADH, SLC4A4, CHD6, DBI, CYFIP2, EPHX4, LINGO3, TMEM177, STT3A, NACA, SATB1, KLF12, UQCRB, TMEM208, DTX3L, CRIM1, PSMB9, TMEM183A, DGKD, CXCR6, CCR1, PATZ1, GPD2, FAM3C, EFCAB13, SUPV3L1, WNT11, SRRM2, RBBP6, KCNQ1, TMF1, FZD1, CCDC88C, GPR171, APBA2, TSPAN4, KIR2DL4, NUDT22, PLS3, NOP53, ERCC6L, SRSF6, OSBPL8, SALL4, RALA, PRR5, TSC22D1, PI16, VKORC1, DENND2C, MYO1C, MVP, SETD2, HMMR, CCNI, ZNF879, ZNF329, HSDL2, CD63, TSPYL4, GGT1, HNRNPF, PNISR, MED13L, ATP5MF, COL1A2, MMP24OS, STIP1, CDK4, NOP10, NR1D2, SVIL, TPI1, SPPL2A, CWC15, UHRF1, RYR1, CCDC57, H3C3, SHC4, PCK2, TPM4, THOC3, HNRNPM, CDC6, ATAD1, CCT4, UBE2C, PIF1, EIF6, SAMSN1, ASXL2, H1-0, APOE, ISM1, S100A9, B3GNT8, ARID1A, PTPA, ZNF711, DDRGK1, SHQ1, RNPC3, IQGAP1, LILRA2, LY6E, P2RX1, MESD, CTTN, ABI3, TPRA1, DAD1, CHRNA5, HGH1, NLGN2, KIAA1958, DGKH, MTG1, PDCD1, HSPA6, AGPAT5, VCPKMT, DEPDC1, CCNA2, ZNF276, EP300, FBXO6, SYNE2, UBE2B, TCERG1, HSPB1, GIPC1, MPP2, AK6, EXO1, TAF12, SPC25, PRR5-ARHGAP8, PACSIN3, LDLRAP1, HADH, SLC25A26, NDUFS8, MYO1B, RICTOR, SLU7, UQCRC1, SIPA1L3, MACO1, CX3CR1, PADI4, PABPC1, ZWINT, ABRACL, TRAIP, HACD3, REC8, RBM33, RAB1B, PSMD8, VHL, SLC25A34, E2F1, ACSF3, MTFR2, TOX, TLE2, SLC52A2, IRF5, TMCC2, EPB41, ERGIC1, ATG2A, MLXIP, HEXB, COPZ1, MASP2, PHF6, LHFPL6, HNRNPUL1, CXCL13, TTYH3, TBCD, SBDS, MAPKAPK5, ZCWPW1, EEF1B2, ASPM, TLR6, COX8A, ZNF770, SMTN, PIGO, JPT1, RNF125, DCST2, CALM2, SNRPG, ACOT9, PRDX1, RUMY1, EMP2, GNG12, TYMP, LTBP4, UBA1, DCAF4L1, PAN3, AZI2, HLTF, KLHL24, DPYD, CERS5, CBR1, TOMM20, SBNO2, FCAR, SESN1, NAB1, CORO7, SOD1, GZMK, PVRIG, TMEM14A, AP1M1, GJC1, HSPE1, PCNA, RER1, YPEL3, DPY30, TALDO1, CHST12, PGAM4, EIF3M, CNOT8, CAMLG, FDXACB1, TRAF1, PNKD, KMT2E, GRAPL, BST2, ZBED2, EIF1, AAMDC, CNP, OXCT1, COG7, EXOSC4, CDC25A, TANK, UBE2T, DDX24, CSF1, IL7R, CISD1, FANCG, LIMA1, CHCHD1, CYSTM1, SLC35A2, SELPLG, PTPN4, POLR2H, PTGES2, SUOX, DCTN2, PRRC2C, CRY2, IGFLR1, CD109, TMEM126B, PTCH1, TRA2B, RAB28, SRSF5, UTP3, ACYP1, LPL, MCM5, THUMPD1, MED13, POLR1F, CCDC93, MPST, RDM1, E2F7, TADA2B, SSBP2, PSME1, TAMALIN, KEAP1, PARP10, HLA-DRA, BIN2, RNPEPL1, STMN1, DRAP1, GPR135, HNRNPA2B1, SLAIN2, NLRP1, CDKN2D, MVB12A, BCS1L, SLC25A20, BANF1, DENND6B, PDZK1, APIP, SRGAP3, ZNF644, GALNT2, CACNA2D2, ZBTB16, MBOAT7, COL6A2, CSGALNACT1, GOLGA4, ZNF541, TRAPPC1, CRACR2B, SYNE1, CD59, GATAD2A, PUS7, KDELR3, GOLGA8K, COA4, HLA-DRB1, SYTL1, CEP55, YIPF2, FAM209A, TUT4, IFNG, COL9A2, PTPRF, ABCB6, GPS1, ITM2B, SPDYE5, FSTL1, ARHGAP18, ARFIP1, UGDH, SGSM1, MYO10, WEE2, BATF, MED6, PLCB1, AGPAT2, CCDC14, PHLDA3, BTN2A2, DMAC2, GIMAP4, USF2, MAP4, MT1F, TMEM205, RAD51AP1, PTCD3, BICRA, PIK3IP1, PCMT1, GPR180, ZBTB32, SEL1L3, LSM4, OAZ1, ATM, PROK2, RMDN1, DCPS, TSEN34, GBP4, ACTR3, TMOD3, FBXO32, DUSP4, GOLGA8T, KIF4B, ITGAM, RFX5, PABPC4, PKMYT1, PCBP4, AOC2, ZNF436, EPC1, GLS2, EPDR1, IKZF3, UTRN, JOSD2, ARHGAP12, CEP19, ITPRIPL1, MSH2, PFKP, GDI2, FLT3LG, IRF4, LLGL2, TFDP1, ABI1, GRHPR, CCDC167, PDE4DIP, RRP1B, KLF3, PLEKHG3, POLR2E, WDR1, DDX43, GLB1, FABP5, TRAM1, REXO2, CHMP5, TMEM109, RNASE1, RAB11FIP2, ISCU, FCN1, SNX9, TRO, ARID4A, TRABD2A, KRIT1, GGCT, TMEM165, SERPING1, SLC39A1, TEX29, ZBTB7A, AKR7A2, CEP85L, PMF1, BIRC3, SNX20, DAPK2, CAMK1, CD2, TXN, SMUG1, RASGEF1A, PHGDH, PLK4, PELO, BARX2, EPHA4, NAP1L4, WWTR1, ZNF692, CHST2, SMCHD1, RITA1, MYO15B, XBP1, CD96, LMAN2, HELLS, PIAS2, SLC25A11, GK, SLC39A14, ABTB3, NDUFA13, GAS2L1, YIF1B, INPP1, ADTRP, RRAS, XPO4, CCDC59, RAC2, SLC27A4, POLD1, PSMC3IP, DDT, RGMB, CCT6A, RORA, EIF3F, CLNK, GOT1, CREBRF, ZNF675, TAP1, IL10RB, NDFIP1, DPEP2, RNF168, CD151, USP9X, PDCD6IP, IL12A, DUSP19, SERINC4, UNC45A, SNX14, CHD1, AGAP1, FBXO2, KRT72, ZNF516, APOBEC3B, GNGT2, H2AC20, NSD1, SPECC1, RAB27A, IDH2, ATP5MC1, PSMA6, PRRG4, RNF212, EIF3D, RCCD1, WNT7A, CCR5, MINPP1, SLC25A5, FIBP, FKBP4, STAT2, RPP40, TENT2, INTS7, ISG15, DCP1A, MAPK12, AMIGO1, SUPT5H, RASGRP2, H1-3, TRAPPC6B, S100A16, HAVCR2, ACVR1B, PAG1, ABHD15, MCM10, MYB, ZC3H12C, IFI35, GTF2H5, IL2RB, TNIK, ARF4, SP140, NDFIP2, POP1, COMMD4, ENO1, ERP44, CD38, STK35, NDUFB5, MYLIP, GOLGA6L4, TOP2A, VDR, SVIP, AKAP5, VAMP5, XPO6, IFI27L2, SECISBP2, USP7, SLC44A2, SLC43A3, WDR18, TOR4A, RCC1, NUF2, GOT2, CASP8, OAS1, ASB14, BTAF1, SNAI2, KIF21A, PZP, CKAP2L, IL2RG, MDH1, ZSWIM5, CAPZB, BCLAF1, CLDN12, SERPINE2, PSMD4, MTMR10, RBM48, SIGMAR1, S1PR5, BSPRY, GGT7, REEP3, ATXN7, ATP2B1, DCAF5, GPI, TTC9C, CCNL1, C1S, LMNB2, CDPF1, FOXM1, CCDC127, APOBEC3D, FANCI, CTDSPL, CBLL1, ASH1L, ISOC2, RAVER2, CDC40, DCAF12, CBLB, AKR7L, ARRDC2, SLC13A3, UBE2A, PSENEN, SGO1, ITGA1, AHCYL2, SAP30BP, NCAPD3, SPDL1, TRAF2, TCF7L2, RACGAP1, HAT1, CSTF3, HELZ, ZNHIT1, CYP2E1, DDX5, SFT2D3, YIPF6, AAMP, RASA2, NDUFS7, UQCC2, DHPS, CCL4L1, SNTG2, NEIL1, ITPKB, RAB5B, SPTBN2, PRR5L, REXO1, WASF2, HLA-DMA, MOXD1, PACS1, ENOX1, RAPSN, RUVBL1, ITGAE, FOXO3, KRT86, CCDC24, XRCC1, HNRNPH3, UBE2F, ZMAT1, THEM6, EXOSC5, PLGRKT, IFI27, TAF10, SPATA20, SCUBE1, PSMA2, EPSTI1, SHMT2, PLCL1, ARL6IP6, SLC27A1, CD9, TLE5, SGTB, TSPAN32, LRRC61, NR3C2, ARID4B, NDUFS6, TRIP10, KCNAB1, ZNF48, OGFOD1, ZFP64, CDK2AP2, SQOR, BEX2, SUMO2, ZNF101, GSAP, ABHD17C, TMEM200A, TIAM1, SPCS2, HAVCR1, ADCY9, SKA2, FRY, NOS3, WHRN, LITAF, FHIP1A, BUB1B, DDX6, TMPO, ELAPOR1, PRXL2B, PRMT1, BTG2, PRDM2, PSMB10, BCAT1, CIB1, LPXN, ZNF853, TCP11L2, TCEAL9, AIMP2, MT1G, TIMELESS, VAMP8, CD6, NR2F6, ZNF394, DUSP23, GYS1, LRRC41, P3H3, CD27, GET3, WIPF1, RNF126, IFI44L, SBF2, RIOK3, CENPU, HTT, THAP7, MYO7A, CUL5, RDX, JAML, SNX8, SKA1, AHCTF1, TCAIM, TRIP6, YEATS2, ZC3H15, DNAL4, PRPF19, CDCA7, TMEM120A, TP73, WDR83OS, MIER1, BCL9L, HYPK, PLPP1, MMP2, ST6GALNAC4, SEC24B, ANLN, DGUOK, CEP57L1, PLEKHM3, FBXO22, IL18BP, DENND11, ASB2, BATF3, APOBEC3F, TSPAN15, BBS7, CYTH1, CCL3, ACP5, TNRC6B, PRELID1, SMC4, HIGD1A, TICRR, LSR, ETFB, PLTP, SRRM1, ST6GAL1, KRTAP16-1, POLR2J3, GPCPD1, POLR3K, SLC45A1, DSEL, HDAC2, CDKN2C, RSF1, BTF3, OVGP1, RGS1, ZNF800, THEM4, INO80C, SHISA5, SRGAP2, KIFC1, TWF2, HLA-E, FAM184A, DDN, EVC, TOMM7, VPS13B, CD276, PHB1, PEX11B, MGST2, CABP4, MATK, CARD16, KIF15, GTSE1, NMI, CCL4, GCC2, HSPA1B, COX5A, TPP2, IMPA2, MBTPS1, NCAPD2, MND1, CENPE, BSG, GPC1, SLAMF6, CFL1, HLA-DPA1, SLCO4A1, ACADVL, CDT1, BICDL1, CARHSP1, HTRA2, SDC4, CD2BP2, SLC38A5, XPA, TEX30, ARHGAP11A, CCNF, TIAM2, GNB4, ENSA, MOAP1, FNBP1, PLXNB1, CDH23, CGRRF1, DUT, KLRG1, PAFAH2, TMIGD2, IRF1, OTUD7A, ANAPC16, NDUFA8, RLIM, VMP1, APBB1, SH3D19, RBFOX3, GLTP, CDC25C, CAB39, NHS, NKTR, ACLY, NUDCD1, ALDOC, MYOF, POM121, SNRNP25, PPP1CA, NEBL, DNPH1, FOXP1, MCM3, MIA3, PKN1, HDLBP, NUP214, COMT, CASP4, DIAPH3, OAS2, DHTKD1, EIF3I, XG, DYNLL1, GALM, ADAMTS10, NEMF, RDH10, AHSA1, ITPR2, RACK1, TGFBR3, PCLAF, ETV6, BRCA2, PP2D1, GLRX2, SLC12A7, SNRK, CXCL1, LIMS1, CCNT1, RAB38, TMEM140, TTC3, RHBDD3, PRDX3, ECM1, ANAPC7, PRKAR1A, TRA2A, RBM27, SNAP47, LYST, AP2B1, PISD, PHLDA1, MCOLN1, CCR6, HJURP, MYO1E, CD3D, KIF14, SF1, SLC50A1, PIK3R5, CUEDC2, ZMYM2, HDDC3, HSPB8, APOBEC3H, TXNIP, RECQL, LYAR, ZNF135, PLAGL1, PDZD11, HINT2, CENPV, MPLKIP, CSTB, NUDCD2, DHRS3, IRF2, SEC11A, CERK, DMXL1, ILK, FCHO2, CFAP70, NOD2, FARSA, FKBP1A, SERP2, UXT, EIF4B, PIGF, CCL28, CEP41, CD86, SHCBP1, APC, RAB7A, GLA, STARD13, LAG3, XAF1, BAG5, ITPA, CALD1, AMH, PRMT5, TBCE, PYCARD, EPG5, WDR12, KLF16, SLC35B2, GEM, EEF1AKMT1, AURKB, POP4, COX4I1, BACH2, PSMB2, LARGE2, TSGA10, FBXO3, VCAM1, PHEX, ANKFY1, S100A11, TMA16, SH2D2A, PTMS, CENPF, LMCD1, P3H1, NRG2, IFNGR1, TMEM181, MTSS2, KANSL1, ZFYVE19, ARID1B, ZBTB18, PDIA4, TRIB1, FHL2, CIRSR, IARS1, CLASP1, NPIPB6, ITGB1BP1, NDUFB3, ITGA2, AXIN2, HINFP, KLRF1, PSMB8, ARL2, NME6, GART, ZNF395, RUVBL2, TNFRSF9, TWIST1, METTL24, ACTG1, MEA1, CD37, CYB5A, ALDOA, PLSCR1, STRAP, TMEM14C, PPP5C, ELF2, EFHD2, RAP1B, CTSZ, RBM25, MFSD11, PABPC1L, RBBP4, FAM110A, NEK7, OSER1, APOBEC3G, COX6A1, DNAJB13, DPF2, IER3IP1, BTNL8, PARVA, NRDC, TUBGCP4, MAP2K7, ZNF691, CIAO2A, ENTPD1, RNF216, SREK1IP1, KLF9, FXYD7, TMEM35B, MGST3, PYCR1, TRNP1, AAGAB, DDX59, EDRF1, CHRNG, MCUB, RSAD2, MYL6, NDC80, IFT46, CDC42EP3, UBA52, TMC8, BMS1, S100A12, TNFSF4, FRAT1, GINS1, COLQ, RSL24D1, HOOK1, PPP2R3B, DNASE1, ZNF93, TYMS, CCNT2, FYTTD1, ATP5MC3, SMIM30, RB1CC1, GRN, CDIPT, TXLNA, APOBEC3C, IGSF9B, CCT3, ZFR2, NCDN, CLEC2D, SGPP2, DHX8, GPATCH8, PLEKHH2, TRNAU1AP, TNFRSF4, INTS9, ATP6V1A, CENPC, PRRX2, PRF1, ERN1, PCM1, ABCA5, SLC1A7, EXOSC1, ZNF207, PCSK5, CKLF, NUAK2, COG4, SULT2B1, CALM3, SGO2, ARHGEF18, VASH2, ACTA2, RTKN, BCAP31, SMCO4, EPAS1, ETV1, ASF1B, CHEK1, TMEM161A, CPPED1, FNDC7, ACSS1, ACAT1, ARPC1B, BRD10, TAFA1, CAV2, EIF2A, EID1, BBX, RGS4, ORC1, SLC35B3, PARVG, CCNB2, CRBN, LGR6, ARMC6, MYLK4, PTGDR2, KBTBD2, EML5, PHF19, CD70, CCT5, GOLIM4, TSHZ2, KIF19, TROAP, ATP6V0A1, SMC6, WWP1, MID2, ID3, OSTF1, BRD1, CACNA1I, SLCO4C1, CENPA, EPHA2, PDE8A, FGFBP2, RBX1, RMI2, HERC1, RNASEH2A, DCAF13, RBM44, NRM, YTHDC1, NAB2, GALNT1, ZFR, MPDU1, PDCD6, CORO7-PAM16, BMP2K, GBP2, FAM169A, ANAPC11, CLIC4, CARS1, NME1, PMVK, IFI6, GGNBP2, SLC24A1, CDK11B, ARNT, TMEM223, ZNF467, USP18, VAMP2, ATP6V1G1, ZNF579, NDOR1, ZNRF1, AP1S3, TUBE1, MOCS2, JKAMP, OCM, ZNF24, PPM1G, SORBS3, SLC38A1, SEC63, WHAMM, SUSD3, MARCHF6, CATSPERB, CTNNAL1, NUDT5, PON3, MX1, ZBTB1, DLEC1, PDGFA, SEC22B, CAMK1D, FYRD1, EBI3, SNW1, S100A8, DDX56, FRMPD3, PSMB3, ATP6V1C1, EDF1, CEP126, CNTNAP1, INSYN2B, CD74, PHTF1, ZNF8, COTL1, ATAD3A, ACTL6A, NRP1, LGALS3, L1CAM, SLC29A2, S1PR1, TACR2, PTPN22, BIRC5, WDHD1, CLSPN, ZNF451, PSTPIP1, LTK, FDX1, PVR, ANKS6, CDC14A, PLXND1, TUBB3, FSIP2, HBB, TUBB, CISD2, CD82, HK2, DHFR, UMAD1, EIF2B3, ZDHHC16, DNAJC2, TK1, PLD3, NDUFAF3, BCKDK, CA5B, TPP1, QSOX1, CEACAM1, XPNPEP2, AGRN, MSL2, FAM153A, GPR22, SMC2, AK2, GSDMD, SLFNL1, MYO3B, PTPRE, PKIA, VASP, GOLGA8N, IFITM10, CTSD, MITD1, DTHD1, ATP8B4, SNX1, DCST1, TNC, SFXN3, PSMA4, HNRNPA1, SAR1A, CD80, USP16, PSMA5, EVA1A, PAQR4, LIF, PTPN9, ERAP2, EIF4EBP1, CD58, STAT1, CTSC, GCNT1, RTN3, PSEN1, ECT2L, ARHGAP4, RNASEH1, TNFSF10, TANC2, SLC25A6, SHISA4, FBXO43, RGS18, BRAF, SKA3, MED11, ZNF672, RIPOR2, ITM2A, BRCA1, NUSAP1, WDR64, LSM2, SEMA4A, DEPDC1B, JAKMIP1, JMJD1C, TNS3, MYBL2, SLC1A4, DNTTIP2, SIRT1, NAA10, TMEM230, SCAF11, ZNF208, SPARC, HLA-B, PPP1R11, SLCO3A1, CELA1, ZNF655, GAPDH, YIPF3, SAE1, ECI1, SEMA4C, AUP1, RUSC2, ANKRD36B, CISD3, RUNX2, LMAN1, TCEAL3, CTSA, MEMO1, SLC4A10, THRA, FASLG, RDH16, ECHS1, BAZ2B, KIF24, LONRF3, TFAP2C, CD47, TOLLIP, ZDHHC11B, TMBIM4, DHX9, LEO1, FAM111B, ANXA4, TSPAN5, STAR, FDFT1, FTCDNL1, RGPD5, H3-3B, EOMES, CIRBP, CDK14, ATP5PF, TNFRSF18, PFDN5, KRTCAP3, DNAH7, OAS3, CPNE7, FUNDC1, CDCA5, GPT2, CKS1B, TUBB6, KIF20A, CACNA1C, PDLIM4, FAM229A, DENND6A, SECISBP2L, PLAT, PRKAR1B, NGDN, CDC20, SETD7, CACYBP, TMCO1, KIF11, MAT2B, GDPD5, ATP8A1, AURKA, NOL11, GPR160, CDKN2A, METTL8, PSMD1, CNNM3, CDCA2, EEF1G, PIK3R1, PITHD1, DYNC1H1, ABHD8, RBCK1, GZMB, FLCN, FAHD2B, GPR27, CD200R1, PRDX5, IREB2, TIMD4, KMT2C, BTBD18, TRAPPC10, HPCAL4, DENND4A, P4HA2, CEP78, GNG5, RNMT, IKZF4, HILPDA, PITPNB, DESI1, SERPINH1, NFS1, ST8SIA6, HMG20B, RASA3, MORF4L1, LRRFIP1, AKR1B1, CAV1, ARG1, SAMD9L, TUBA1B, ZMAT5, PDE5A, ANKRD35, NAV2, NAGK, TPT1, PAK6, PPP2R1A, PGAM1, SUN2, LAMP2, SCAMP3, EML2, CHD7, TMCC3, GOLGA6L10, PDLIM7, EDA, VAT1, H3-3A, CENPK, MED23, NAPRT, PF4, CHID1, CEP112, PPP2R5D, FKBP11, CENPW, IMMT, H2BC12, VSIG1, GINS2, ZBTB10, SMIM43, CEP95, FAM114A1, TIMP3, SUSD1, ZNF282, MCCC2, PMCH, IPO5, POLL, SECTM1, IFITM3, THAP12, HCFC1R1, KIF23, MYL6B, KAT6A, SPATS2L, DNAI2, DONSON, NCR3, ZNF639, POGLUT1, CASP1, AXDND1, WBP11, YAF2, NSD2, SPOCK2, KLF2, FNBP4, ZC2HC1C, GPX8, CALM1, PDK3, DYNLT2, PIMREG, MYOM1, KMT2D, FIGNL2, UTP6, CTNNA1, PRDX4, IFI16, COX15, ORMDL2, TNRC6C, ITM2C, COQ8A, TMEM234, YWHAH, ELP2, NCEH1, DSCC1, CHN1, PKM, MGAT4A, NAGA, CCNB1, ITGB8, NUP42, ZFC3H1, TGFB1, FDXR, UBR4, EIF3L, CD200, OSBPL5, ANKRD12, P2RY8, CPSF2, ISCA1, EPPK1, SIRAL1, NRSN2, APLF, ZNF483, ETV3, PTPRN2, EEF2, PHPT1, FLT4, LMF2, RAP1GAP2, NASP, SORL1, CLIC1, RIOK2, GPATCH2L, EIF2AK2, PREB, HPRT1, HSPD1, EVC2, CPNE1, BARD1, NCBP2AS2, NRROS, FCRL3, RNF5, NINJ2, NUDT1, KIF2C, RBM34, LEF1, VIPR2, CNR2, CAPG, COL3A1, PIK3CA, RWDD1, FERMT2, SLC12A4, RAD51C, RANBP2, DCAF7, CPM, USP3, ANXA2, IQSEC1, COPB2, FADD, NTRK1, BRWD1, ACSL5, SDF4, PDCD4, TNIP3, SLC10A1, DRC2, KDM3A, TRAF5, CAMK2G, PIGQ, LRRC45, DENND2D, ARMC10, KIF18B, ATP6V0E1, JMY, CDCA3, HECTD1, EPS8L2, KNL1, POU2AF1, PDE6D, JADE2, KLRB1, TSSK6, INPP5K, PER1, DTL, ALOX5AP, CORO1B, DCTPP1, ITSN2, VSIG10, BFAR, RFESD, CYBRD1, PARK7, WSB1, MSRB1, NRN1L, GPRIN1, ZFYVE9, LRRC2, CENPQ, CHMP4A, KIF20B, RCE1, CCDC138, ERMN, NCAPH, COA3, BMAL1, YIF1A, KIF18A, SMG9, AK5, PLEKHA7, EIF1AD, EXPH5, CAVIN3, MELK, TTK, MPG, EYS, CUL3, ZNF622, ESCO2, GCAT, CCN1, LOXL2, DNAH17, RPA3, ATP6AP1, HMOX1, AP1AR, LAMTOR2, RIOK1, CDKN3, OGA, FAS, TPX2, ELAVL1, SLC23A1, CD5, PARP1, PARP9, ANKS1B, BEND5, TFB1M, RAB10, DLGAP5, VKORC1L1, KDELR2, MBD3, TMC4, APP, ADNP2, STAMBP, PTPRCAP, SLC27A2, NFE2, CBX1, YIPF4, PTTG1, TIMMDC1, FANCA, PXN, DOK1, VIPR1, RHOA, UPK3B, RAB11A, LAYN, NCAPG, PALS1, GKAP1, HMBS, CBX5, CAVIN1, HSPA9, NME9, PFDN6, IL9R, CDK5, AKIP1, U2SURP, ADD3, PDE7B, BRK1, SLC29A1, CCDC34, DUSP16, SRI, NEIL3, ANXA5, KIF4A, PTPN1, MZB1, ARHGAP19, TMEM179B, PLK1, NEDD8, PPM1A, PYCR2, TRIM69, PDIA6, SARDH, TIGD1, NAP1L3, ETFA, RGS5, MARF1, PLAC8, FUT8, PSME2, FBXO33, ARPC5, TTC23L, LATS2

Column: DataSheet_5.xlsx-Sheet_1-Unnamed_0
Caption: Click here for additional data file
Genes (717): CLASP2, BCL2L2, OTUD1, SNCG, TFB2M, CLMP, CYTH4, TCAP, PTRH1, HMGCL, SH3BGRL3, GPAT4, NUDT9, KDELR1, HPGDS, ZNF43, FBN1, MT2A, ZNF805, LYZ, NDUFAF5, EDC4, GPR68, AKTIP, PMPCA, LCOR, TEX12, OTOF, USP34, BRAP, MVB12B, CCDC90B, ATP9B, RAD54L2, MTERF2, KRT5, KCTD19, SFMBT2, CSNK2B, GALNT3, STRN, ROPN1L, KDM6A, ZNF117, DHX16, ZNF384, FAM219B, PPIAL4A, DMD, PCNX1, CPSF7, MED28, ITGA3, TNFAIP1, NAA30, ZC3H11A, B3GNT9, AMZ1, RFXAP, GLT8D2, EIF1AX, LAIR1, CBFA2T3, PSMC4, POLR2F, NDUFA11, RCN2, FUT4, WDR7, FMOD, HK3, UNC119, CDK6, SIGLEC7, CASP6, CASD1, CHCHD4, PTGIS, KRT14, HAUS2, EHD4, COIL, FHIT, ITGA4, CHURC1-FNTB, LPP, TSEN2, ATAD2B, USP47, AMER1, EGR2, ERBIN, DHX15, ANKDD1A, MCM9, IFT122, FAM89B, AEBP2, PNN, ATP5F1E, PITX1, SRSF9, FBXO11, GABPA, PGRMC2, RSPH9, IL23R, USP22, AKAP14, SH3RF3, TRMT11, CPA5, GJB3, KRT6A, ZNF582, NMB, MT1X, UBR2, SLC41A1, MFNG, SLC6A6, HTRA1, CRNKL1, RPAP2, PEX12, TENM1, VCAN, UNC13D, PEX1, BAD, L3MBTL3, MKRN1, SMAD1, S1PR3, TWF1, INO80D, EIF2S3, KDM4D, RSRC1, ZFP62, DCHS1, CPAP, POMP, UHRF2, ARMCX3, UBE3D, PPIA, LILRA5, BMP2, HSPA1L, ADHFE1, KDM1A, IL6ST, TMEM255A, SLC25A36, SOX6, NIBAN2, MYO5B, FBXO7, MGRN1, KBTBD4, KRT81, BORCS5, CUL9, NEURL1, STMN3, YTHDC2, RNF144A, PPIL6, PLEKHJ1, AGO1, OASL, ZBTB24, MALT1, LYN, ALKBH5, MEAK7, SEC62, GSPT2, AGTPBP1, BRWD3, PLP2, CDK7, AMFR, PIGX, LRRC8C, ADAMTSL5, LGALS7B, RNF214, AP3D1, LEMD3, NIPSNAP2, PRPF8, THOC1, CGGBP1, CNOT9, YARS1, COMTD1, GORASP1, DAP, TUB, ASPSCR1, SHROOM1, AKR1C2, LRP3, PET117, HSF5, TMSB4X, TMC6, IP6K2, SC5D, RBFA, PIGA, GNL3L, OPRL1, EIF3E, TRERF1, SCFD1, PARP6, RNF217, TTC19, TBC1D8B, COX5B, MON1A, TMEM41A, NLN, LRRC75A, HSPA14, DIS3L, ECD, KLC3, ST3GAL5, KLHL28, SPTBN1, USP24, TAF1C, CBLN3, INTS8, CHST3, DIRAS2, SCYL3, RCL1, LRRC75B, HIRIP3, ABCA10, GPBAR1, FAM209B, MAPK8, DZANK1, HPS1, ELAC1, CALHM6, KIFAP3, RBM15, CSF3R, CCDC107, PTHLH, RAB39B, LIN7B, LRRC25, PPP2R2B, AP2A2, UBE3A, IRF9, DALRD3, SNX30, TSPO, SIDT1, RAB18, CFDP1, CHSY1, TRIM35, COL7A1, SMARCA5, UBXN10, F2RL2, WDR13, TMEM255B, LDLR, TVP23C-CDRT4, GDF11, CDKL2, AQR, CXADR, MAU2, CLEC10A, NPR2, LDHD, VPS33A, ITFG2, ULBP1, COX6B1, GNAO1, ESPN, RHOD, TYROBP, ARTN, TAF9B, IK, POLR2L, JAG2, CSF2, NUBPL, ETFRF1, BEST1, CDH3, NMU, DDX19B, CFAP57, SH2D3C, BTNL9, AKAP8, FLOT1, DNAJB14, NUP133, RARA, CYTH2, UEVLD, NFATC1, XRN1, AATF, ZFAND1, BMAL2, HSF2, TMEM127, MAP3K1, ATXN7L3B, TRIM29, MAP2K3, RABAC1, FLYWCH2, ATP8B2, UTP4, TDRP, YME1L1, FIZ1, FBXL17, ADPRS, DRG2, CR1, LYPLA2, DDX1, SP3, TMEM43, POP7, BACE1, NTN5, HARS2, MBD5, RNASE4, PSMD9, FAP, NOTUM, EFHC2, TAX1BP1, CCDC69, NT5C, MNMIP1, PXK, TMEM258, MEAF6, CRIPT, SPTLC1, PECAM1, TP53TG5, CWF19L2, PSMD11, LAGE3, ADAR, CTNND1, AMPD3, PPP3CC, SLMAP, ASCL1, PIP4P1, ABHD13, ARPC1A, SLC25A1, PPWD1, KAT6B, LILRB3, ELL, FPR1, NBAS, RSAD1, PDZD7, PDF, MAK16, MGAT5B, LAMB3, KLHDC2, LPIN3, RRM2B, APEX2, MPEG1, DMTF1, LCLAT1, ITPRIP, CCDC74A, RASSF3, UPB1, UFC1, ZNF80, IQGAP2, MAP3K9, REEP4, ASCL5, RNF138, PRAF2, ARMC8, KRT17, DRC8, AKT3, KMT5B, P2RY11, ECPAS, PIAS1, MON2, DHX29, FBXL19, ZNF12, CDKN2AIP, SMURF1, TOMM22, KCNK1, OSGEP, CHD8, COMMD2, ZCRB1, IFT25, LSM14A, VPS11, P2RY1, UBR3, ZNF280D, EMID1, BNIP1, GRPEL2, EPN1, PKP3, GALNT18, SAA1, ATG9B, THAP3, SDE2, ARHGAP15, RFC3, PARD3, WAC, UBR1, SLC25A39, COL16A1, RETREG2, NUP62, PATJ, CXCR3, CCDC9, FOXN3, SMCR8, PYROXD1, ANKRD31, AJUBA, TKTL1, TLN2, LY6G5C, STK25, CXCL5, KANSL3, SEC16A, ZAP70, TMEM91, TENT4B, SNRNP200, MTMR14, UBE2G1, HHEX, CTR9, PTGR3, KCNK7, TARS2, MYCBP2, POMGNT2, CEPT1, PUM2, PLEKHF2, NXF1, PSTPIP2, C8G, ZNF215, WASHC2C, NTMT1, CSDE1, BIRC6, ASPRV1, ARRB2, BOK, SLC40A1, ADAM19, RBM39, KARS1, ADM2, DSG2, PPP1R14B, PCNX3, TNFRSF6B, ZMYM3, SF3B1, TOGARAM1, GRB7, SUSD4, GLIPR1L1, TEX9, RAB4A, TRPM4, DPH3, CD160, TP63, TMEM50A, CPA4, ZNF503, JUP, OGT, ACSL6, TMEM150A, PMEPA1, SFN, IL1RAP, RAB5C, RIPK1, DPH7, RAB2A, CDKAL1, CEP350, COCH, TBC1D25, TSTD2, IRF2BPL, MCUR1, VWA2, ZNF358, AMDHD1, TOR1AIP1, HNRNPL, UBL4A, TRPC3, DENND5A, EPC2, WFDC3, PTGDS, DYNLRB1, UAP1L1, TNPO2, ACKR4, STIMATE-MUSTN1, UROD, SMG1, AP3B1, TRIM58, PCMTD2, ASNS, F3, PRKD2, BTN2A1, TYW2, TSPAN13, TEAD1, ATG13, CAND2, LST1, NDUFB9, THEMIS2, IFT57, ANKRD49, PRICKLE3, ADPGK, ARHGEF1, KRR1, ABRAXAS1, AMY2B, MPV17L2, NCS1, TACSTD2, MST1R, KIZ, TTLL5, CCL23, PODNL1, ZNF530, FBXO42, AK4, KRT16, NPC1, LRPPRC, WDR43, SLC35F2, MBNL1, FASTKD2, CLTA, POLR3F, CACNB2, CD48, TMEM242, TNFRSF1A, FBXL6, DYM, RETN, SMAP1, PPP1R10, MSANTD2, TUT7, MAML3, ALG11, SMAD9, TRMT112, FCSK, GIMAP2, PPP4R2, BUD23, MATR3, PLCB3, PPP4R3A, UBE2L3, TMEM141, AMOT, UBAP2, TMEM256, ZEB2, CALML3, SRP72, FLNA, SEPTIN9, OXA1L, BAIAP3, ITGB2, ANGEL2, TPST1, GPRC5C, ZNF444, FAM20B, SEMA4G, TRIM23, NAT9, LAMTOR3, SLC1A1, OSBPL2, ASB8, IFIT5, CCDC126, DEGS2, HRH1, SULT1A1, CD300E, ZNF766, TPCN1, MTM1, TLL1, INHBA, BCAR3, ATP5F1D, KCTD17, GXYLT1, ABCD3, MATCAP1, BCOR, IDI1, SH3YL1, SLPI, DMAP1, INTS12, AURKAIP1, ATR, TBC1D14, PHF11, ZNF763, ACBD3, PRP4K, VAC14, GYPC, ST3GAL2, JAK1, ATP2A3, APOBEC3A, SF3B6, POMC, DNAH1, VAV3, GSS, PNMA1, RBM26, ZFP36L2, CLPP, NDST2, TNFSF9, TLE1, SLC23A2, FASN, ARID5B, DFFB, PPHLN1, ZNF92, PRKDC, LGALS2, RAB11FIP4, TCEAL4, EFNA5, ACTL10, BOC, ATP1A1, LETM1, LGALS1, ITGA7, CHMP1A, GPRASP3, PLAAT3, TPRG1L, CDR2, C3
